Paper: PMC9938559
Source: Rummagene, which extracts columns of genes from supplementary tables. Genes are given as human symbols even where the study used another organism, and not in the table's order.

Column: 13048_2023_1115_MOESM2_ESM.docx-0-Name
Caption: aging and POI, HuProt™ human proteome microarray was applied to detect DANCR binding proteins [3**1**]  Additional file 2: Supplementary Table 1. RNA binding proteins of DANCR via human proteomics chip. Supplementary Table 2. The primers for qPCR
Genes (25): RPL10A, IFT22, CHMP5, H1-2, CCN5, PTRH2, MACROH2A1, MEX3B, SRSF2, H1-5, EZR, ZNF385B, RAB2B, F2, PGF, H1-0, PA2G4, KCNAB2, QKI, RBM41, EXOG, KCNAB1, ZSCAN5A, H1-1, ELAVL4
